Gene lists read by software from the paper's tables and supplementary files (Rummagene). Names were converted to human gene symbols, whatever the organism studied; row order is not kept.

Genes (6): EXOSC1 EXOSC10 EXOSC2 EXOSC6 EXOSC8 EXOSC9
Column: v1.xml-Table_2-I_D

Paper: PMC3046295
